Paper: PMC9768134
Gene lists read by software from the paper's tables and supplementary files (Rummagene). Names were converted to human gene symbols, whatever the organism studied; row order is not kept.

Column: 41598_2022_Article_25663.pdf-5-Gene
Genes (17): BTRC, CRK, FOXO1, MMP9, NFKB1, PDCD4, PFN2, PSEN2, PTEN, RALA, SMAD4, TCF4, TCF7L2, WNT2B, WNT5A, YES1, ZEB1

Column: 41598_2022_Article_25663.pdf-6-Gene
Genes (15): CCL21, CD44, CSNK1E, CSNK1G1, ESRP2, ETS1, GREM1, HGF, HPN, LTF, RARG, RHOJ, SFRP1, TGFB2, TTN

Column: 41598_2022_Article_25663.pdf-8-Predicted_genes
Genes (14): ARHGAP18, ARHGAP21, ARHGAP26, ARHGAP6, ARHGEF18, CCNB1, CCND2, CDK5R1, FOXO1, PDCD4, RUNX1T1, TCF4, ZEB1, ZEB2

Column: 41598_2022_Article_25663.pdf-8-Predicted_genes_1
Genes (24): ARHGAP27, ARHGAP28, ARHGAP29, ARHGAP30, ARHGAP31, ARHGAP36, ARHGAP44, CCN4, CCNDBP1, CCNI2, CDC42EP4, CDK13, CDK9, CNNM2, CNNM4, CTNND2, PAK6, WNT2B, WNT3A, WNT4, WNT7A, WNT7B, WNT8B, WNT9B
